Paper: PMC11599389
Source: Rummagene, which extracts columns of genes from supplementary tables. Genes are given as human symbols even where the study used another organism, and not in the table's order.

Column: 41408_2024_Article_1191.nxml-Table_3-Target_antigen_s
Genes (6): CD19, CD38, GPRC5D, KLRK1, SDC1, SLAMF7
